Gene lists read by software from the paper's tables and supplementary files (Rummagene). Names were converted to human gene symbols, whatever the organism studied; row order is not kept.

Genes (7): DUSP1, STUB1, PHLDA1, ELL2, INF2, GLRX, CTCF
Column: Table5.XLSX-BRCA_up-Genes
Caption: Click here for additional data file

Genes (5): FOXD4, ZRANB1, TP73, ARHGEF10, POFUT2
Column: Table5.XLSX-CESC_up-Genes
Caption: Click here for additional data file

Genes (6): TYMP, INHBB, GLI2, SYCE3, SELENOP, MTHFD1L
Column: Table5.XLSX-CESC_down-Genes
Caption: Click here for additional data file

Genes (5): TUBGCP6, SCN8A, PANX2, SLC6A12, CA4
Column: Table5.XLSX-COAD_up-Genes
Caption: Click here for additional data file

Genes (6): AQP5, PMM2, TAC4, SMO, TNFRSF14, GNG7
Column: Table5.XLSX-KIRP_up-Genes
Caption: Click here for additional data file

Genes (6): CDK2AP1, IFI6, PFN2, ESRP2, CPEB4, NFATC3
Column: Table5.XLSX-SKCM_up-Genes
Caption: Click here for additional data file

Genes (7): MTHFD1, RACK1, DNAJC7, COL1A1, PELI1, VASH1, AKAP5
Column: Table5.XLSX-UCEC_up-Genes
Caption: Click here for additional data file

Paper: PMC9200062
